Paper: PMC9510875
Gene lists read by software from the paper's tables and supplementary files (Rummagene). Names were converted to human gene symbols, whatever the organism studied; row order is not kept.

Column: mmc10.xlsx-Thp1-Unnamed_3
Caption: Supplementary Table S2Interacting proteins containing PTM crosstalk across proteins
Genes (337): CYTIP, GFI1, FAM120A, TNS3, FNDC3B, IRX5, PLEKHF2, PXYLP1, RCOR3, L3MBTL3, CD81, TASOR2, ZBTB5, SLC35H1, MCRIP2, CAMSAP1, TBCK, ZNF24, RTKN, MYCBP2, PHLDA1, NIPSNAP3A, HADHA, NOMO3, FNBP4, MARCKSL1, PPP1R27, CEP20, USP24, PRAME, ARL4A, STK32C, NUCB2, ZNF438, CAMKK2, TES, MSANTD2, SNX17, LRIF1, DDX60L, MINDY3, PDXDC1, SZRD1, GEM, CCDC9, MAST2, LRP12, GOLGA8R, HELB, PLEKHO2, CMAS, ANKRD31, CCDC61, TMPO, PHLDB1, SFSWAP, TJP2, PROSER2, VIPAS39, DENND4C, GIGYF2, DPCD, SEPTIN6, ZC3H14, CEP350, LCOR, FAM111A, TPGS1, CCDC18, ANKHD1, NIBAN2, NCDN, TBC1D5, HPCAL1, IFT172, BTBD8, FBXO42, TDRD5, RGS16, PDLIM7, PSD2, PRRC2A, GALNT12, CCDC124, NSUN5, RPS6KL1, NOSIP, BTN2A2, MOCOS, FGD2, TENT5C, CNST, IRF2BPL, SH3GLB1, ZNF516, ZC3H7B, RALGAPA1, DENND2B, AKAP11, GAB3, USP32, THAP7, SCAMP4, PATZ1, CFAP65, PLEKHO1, CARD8, PHLDA2, ZNF106, PARP10, EDC4, EEPD1, NAGA, MKLN1, TRMT44, RETREG3, ADD3, PPP1R3G, ZNF318, STEEP1, SGPP1, MAP4, DMXL1, CAMSAP3, FGFRL1, CORO7, MAP7D1, BTBD10, NUDCD3, ZBTB7A, ANKRD11, PLEKHG2, SNX16, KDM3B, PHF2, R3HDM2, CHD7, SLC66A2, PABIR2, HP1BP3, PPHLN1, ADO, ZMYM4, PURB, BCLAF3, ZNF281, MYO1E, NAB1, ZNF146, N4BP1, CEP170B, ZNHIT6, PMAIP1, CEP68, WHAMM, TRMT10A, SH3BP1, LYST, FRYL, GSTCD, KHNYN, ARHGAP27, APOBR, HEATR3, PTTG1IP, BCLAF1, BOD1L1, RBMS1, CTU1, KANSL1L, MAST3, ACOT9, RASEF, SHMT2, GPNMB, SPRY3, RIN1, MSRA, GAS2L1, AGAP1, PARP8, MARF1, ZC3HC1, ANKRD13D, GIGYF1, TMED4, RUSC2, ZNF652, GGT7, CHLSN, BZW1, USP45, MINDY2, UAP1, RFTN1, STARD3NL, DENND1C, OTUD4, MRFAP1L1, ATXN10, ARAP1, CHST9, BIRC6, TNRC18, CASS4, RESF1, XIRP1, RUFY1, SHTN1, HMBOX1, OTX1, MICAL3, ARHGEF10, TMEM185B, TMEM59, ZC3H12C, RIN3, HEXIM2, HEATR5B, ZMYM3, SPMAP2L, MZF1, RBM12, FAM177A1, FILIP1L, LRRFIP2, TBC1D10B, RIPOR1, ABHD17A, FASTKD4, LRBA, NSD1, SLC4A7, SUV39H2, KATNIP, PRR14L, ARL2BP, SLC7A6OS, PSRC1, RBM27, CROCC, NCOA7, CAMK1, MOB3A, EFHD2, TBC1D16, ARID5A, ZDHHC14, YJU2B, CASKIN2, MORC2, PPME1, UBE2QL1, SPG21, HOMER3, HDGFL2, OSTM1, IER2, IGSF23, FAM117A, FRMD4A, NPEPPS, FN3KRP, TRANK1, LGALS8, MFF, GINM1, TRAFD1, HPS5, DOCK7, MMS22L, ZFYVE26, GPAM, MYLK4, NFX1, RCSD1, NMT1, TPD52L2, ANXA5, DHX29, ZNF609, CDV3, MACF1, INAVA, HECTD4, SYNRG, SUGP2, ZG16, GPRIN1, GLCCI1, KBTBD11, DDT, HELZ, MGAT2, QTRT1, SATB2, RGS3, ELF1, TMEM87A, ARHGAP32, PLEKHM1, ADGRV1, ARFIP1, NSD3, STARD9, RNF214, MANEA, PEA15, ADGRF3, CCDC50, TLK2, CCDC9B, LLGL2, CNTLN, RREB1, ZNF469, C5orf15, OTUD1, GSTO1, NKRF, PRR11, OSBPL5, IFNAR2, PIBF1, FGD3, TAGLN2, TRPS1, TSC22D1, NEK1, LBH, CLIC1, ANKRD13A, PACS1, FRG1, DDAH2, NAA30, PPP4R3B

Column: mmc9.xlsx-Thp1_Ac-Unnamed_1
Caption: Supplementary Table S1WCP and PTM data of RAW264.7 and THP-1 cells
Genes (1077): UROS, RFC5, MCM4, ZNF740, RPS12, YARS2, MED6, BARX1, RSF1, RBMX, KANSL1, MAML2, MYG1, PSMD7, DECR1, ALYREF, ACADM, RPSA, ANXA6, ACAP2, DPY30, PAXBP1, ACAD9, H1-4, DCPS, PHIP, DNAJA3, ACTR2, KDM2B, TKT, CDK1, COPB2, HDGFL2, DNM2, ACTN1, HMGB2, TCEAL3, CASP8AP2, TMSB10, PGK1, ARMC3, DDX5, S100A4, ARIH1, MRPL47, TAX1BP1, BRD2, EPC1, U2SURP, C1orf174, CLIC4, PIH1D1, SRSF11, TCF20, SNRPC, RPL10A, TUBB, PGAM5, RTCB, ATP5PF, SFPQ, CAPN2, ABHD11, PSAT1, SMARCC1, IDH3A, ZYX, PRKDC, MAML1, SUCLG1, SUZ12, LRIF1, FAHD2A, RBM15, HMBS, TALDO1, SARS2, CCNH, PSME3, SRD5A3, ERI3, RBM27, PHLDA1, PAICS, LMNA, NUCB1, IVD, HADHB, TRMT10C, NBN, H2BC14, SF3B6, DDX52, ATIC, MTHFD2, HSPH1, UQCRC1, KBTBD8, SSB, UBN2, CCT5, BRD9, RTRAF, H2BC5, TPR, GART, H3C1, SAE1, RPL8, HNRNPR, TUBA1B, SF3B2, RPL38, HLF, PPIL2, DDX42, ENY2, PES1, CCT3, RPS25, PRPF19, HDHD5, POLB, SRRM1, STOML2, HP1BP3, YEATS2, RPS20, RAE1, TARS1, MYL6, UBA1, SNRPN, PTMS, AK3, SSRP1, PARN, SRFBP1, HNRNPC, ALDH1L2, CAP1, RPS13, YARS1, BLVRA, CBX8, SF1, RBM33, TXNRD2, PPIH, AARS1, ACOT7, PPP1CC, EEF1D, FEN1, UMPS, UBR7, ARPC2, MSN, SRSF7, AFF4, BCOR, RPS19, GFM1, NUDC, FDPS, KMT2D, FBL, IMPACT, RPL13A, ZMYM4, HDGF, SFSWAP, NAT10, PNPT1, CKS1B, PUF60, HADHA, ATP5F1B, FABP5, RPL4, NUCKS1, STAT3, HNRNPK, POLR3A, NCBP2, XPNPEP1, CLINT1, NAA50, PAPOLA, NUCLEOLIN, ATRX, GTF2I, CAPZA2, BRF1, MBNL1, DNAJC8, HMGCL, CLSPN, P4HB, TSG101, IDH3B, PEBP1, ASL, H3C15, CPSF7, HNRNPH1, HNRNPAB, ANP32A, EEF1A1, NSD2, HIBCH, ZFAND1, ENO1, FUS, SH3GL2, CHD4, CSRP1, MRE11, PBRM1, FKBP5, SNX17, HUWE1, DDX1, CASR, TOP1, CHAMP1, UBLCP1, POLD3, DBI, PYCR1, SET, RP9, LACTB2, PSME3IP1, RPL7A, HAT1, MSL2, PQBP1, RBM39, LMNB1, SHMT2, USP22, NELFE, SULT1A1, PPIA, MSRA, EIF4A2, PSMB10, DCAF5, HSP90AA1, ARID3A, ZNF652, RSRC2, MTHFD1, SRBD1, APEX1, RAD23B, YWHAE, HMGN5, RBM22, RELA, NIPSNAP2, SSBP1, ARGLU1, ING5, PHB1, IARS2, CCT7, MAGOH, PPHLN1, ARHGDIA, ERH, RPL29, TCP1, SLIRP, MED28, U2AF2, EIF2S2, CHMP4B, HNRNPM, EP400, RUNX1, NME1-NME2, LDHA, DLD, HNRNPDL, EIF3B, PSIP1, HSP90AB1, DPYD, MTA2, ACOT9, HSPA1B, STARD9, STEEP1, BRD8, NAP1L1, MIF, NUDT21, INTS4, MED4, RPS8, RBM14, RPL13, LASP1, PNISR, CENPF, NOLC1, SAP30BP, ABRACL, RPL27, SUMO2, RBBP7, TRRAP, CYLD, WDR33, SF3A1, SH3BGRL, HNRNPL, ETS1, NCOA2, DEK, ILK, FUBP3, ETV3, TRAP1, ACAA1, RPS11, RBM34, PPP4R3A, OGT, VPS36, RPS3, ACTR6, NNT, ING4, IRF2BP1, NUDT9, SYMPK, RNASEH2B, HMBOX1, ATOX1, HCFC1, EIF3G, TOX4, NIF3L1, KDM3B, NSRP1, GTF2F1, RPS14, DHX15, ZNHIT1, SMARCA2, IQGAP1, ARNT, KANSL1L, BAZ1B, ECHDC1, RNF20, PTBP1, SNX5, RNPS1, IRF8, CDC23, UTP11, RPS27, ZC3H18, PPME1, CA2, THOC7, TPI1, LRPPRC, COASY, HNRNPD, C1orf52, CDK7, DNTTIP1, PDS5A, BCLAF1, RBM6, ACTB, AHCY, RAN, UQCRB, ZFR, SQOR, HNRNPF, TADA3, RBM4, TUBB4B, CCT4, WAPL, RRP12, DCAF13, ALDH4A1, TAGLN2, SOD2, MCM5, EIF3H, HTATSF1, PFN1, SMC3, TXN, ACLY, VIM, ARHGDIB, RTF1, RALY, NFAT5, NIPSNAP3A, THRAP3, SNRNP40, SART1, JUNB, EPRS1, CUL2, MRPS23, HSD17B4, RPL14, EAF1, DDX50, AP5M1, PSPC1, PDPR, C1QBP, OXCT1, BTF3, SUCLG2, ZFAND6, UFC1, MRPL19, PSMD14, MRPS18B, GCLM, GAPDH, TRIM33, EIF5A, NCAPH, TUBB4A, PPIG, CAPZB, LGALS1, PAFAH1B2, STMN1, ACAA2, CARS1, PTPN11, TRERF1, RUVBL1, ANAPC7, NIPBL, SF3B1, RPS7, RNF220, HMGXB3, RNH1, WARS1, ARID2, JPT2, DRAP1, MED12, DDB1, RPS2, HNRNPA2B1, ARID1B, DYNLL1, MEF2A, PSMA6, PCNA, SMC2, ADSL, PRRC2C, ADNP, ANXA5, GATAD2A, CMTR1, IBA57, KPNA4, RPL18A, FN3KRP, USP7, UBA6, DUT, MRPL39, ANXA4, TNRC18, UQCRH, EIF4A1, AKAP8L, NSD3, PAIP2, ARPP19, SNRPG, PSMC6, POGZ, PLK1, HCLS1, RPLP0, YBX1, HDHD3, GTF2E2, HDAC1, TMSB4X, RANGAP1, RPL3, HSPD1, TARBP1, GLYR1, CDK11B, EBNA1BP2, PPAT, ANXA1, BRCC3, CHD9, CACYBP, NDUFA2, MKI67, PRDX3, NPAT, DKC1, EHMT1, NLE1, SP3, MTPAP, TRIM25, TMOD3, PTGES3, DNAJA1, PGAM1, RPS23, AUH, HSD17B10, PIP4K2B, HSPB1, ACTN4, RPLP2, EIF4E, CDK5, HSPA8, DDX46, CHERP, PRPF6, NPEPPS, WIPI2, TFIP11, HNRNPU, ELL, NELFB, CAPG, FRG1, RPL30, PSMD10, ANXA11, AHNAK, PHF6, RPS21, TRIM28, PCYT1A, PHF10, EDF1, ADAR, FTSJ3, NUP50, SUB1, FKBP3, MATR3, LRWD1, XRCC5, DDX21, EEA1, MBD2, FUBP1, RBBP4, LSM5, EP300, OTUD7B, MDH2, SCP2, YWHAB, PFKL, MEAF6, PDHB, RPS3A, CIAPIN1, TMPO, SMNDC1, RBM25, YWHAG, ISY1, CDC37, QPRT, ATP5F1D, ACO2, PTBP3, CHORDC1, AGPS, KHDRBS1, TRIM34, PLPBP, STAT1, RPRD2, ANP32B, MED8, DOCK10, RFC1, RBM17, ZMYND8, ZMYM2, KAT5, IDH2, PSMA7, ATAD3A, INTS12, RBPJ, PABPN1, SAFB, NACC1, PARP1, HNMT, RPL7, UBE2M, XRCC1, MCM7, THOC2, TRMT5, RPS10, SON, DPF2, MYL12A, PHAX, MCEE, ACIN1, MDH1, PHF5A, SRSF6, ZC3H11A, SUMO1, THG1L, EEF2, UBE2T, CFL1, HNRNPA1, TPM3, ALDH1B1, ECHS1, VPS4B, CALM3, RPS9, PCF11, FAU, KARS1, POLG2, RPUSD2, CAPN15, SNW1, MECP2, PPP1R2, PRMT1, CAPRIN1, PTMA, EZH2, RBM26, RBM7, TST, WDR1, RAD23A, PGP, SRRM2, CHTOP, MTREX, PYGL, ETF1, RSBN1L, NKTR, PPIL4, PCBD2, NUMA1, CDK12, EIF4H, ME2, FIGNL1, MTHFD1L, SOD1, HSPE1, RNF40, EEF1G, ACTR3, PRDX1, ALDOC, SRP14, DDAH2, DCTD, PGD, PNPO, CPNE1, PPA2, KHDC4, GTF2F2, GLO1, YWHAZ, SMARCD2, CEBPA, RPL11, RBBP6, ZFAND5, EME1, EPB41L2, GDI2, RPS27A, TASOR2, HSPA4, FOSL2, RPS4Y1, NCOA7, H4C1, SPOUT1, TCEA1, GRHPR, BRPF1, ARPC3, TPT1, MTPN, CMPK1, CPNE3, ANKRD44, GRB2, BCL7B, RPL5, NOSIP, PRDX6, RACK1, PSMD1, MIDEAS, CPSF6, SND1, RPS6, PRPF31, ARID1A, ARID4B, EIF5, ESD, NAE1, NANS, FBXO5, NELFA, GLS, CCNT1, RAVER1, FH, AKR1C2, BAZ1A, DYNC1H1, NLN, MCM3, TUFM, FAM107B, INO80, SIN3A, XRCC6, ATP5F1A, ATP6V1B2, RSL1D1, EFHD2, ERICH1, TRIR, IMPDH2, CBFB, PSMA3, DRG2, SMARCA4, EZR, PHF3, YEATS4, SPART, MBTD1, ATXN2L, ZNF24, GSTO1, ACBD3, RPL23, BRD4, DLAT, PRKAA2, SCAF8, MRPS27, CLTA, PDHA1, TRMT1, PCBD1, TCOF1, HIRA, G3BP1, UBE2N, KHSRP, DDX17, LIN52, TPD52L2, CTDP1, RPS5, EIF3L, ETFB, IDH1, MYH9, TPD52, CCT2, WAC, AHSA1, AK2, DDX18, CLIC1, PRRC2B, CELF1, DOT1L, HNRNPLL, ETFA, LCP1, MRPS7, TP53BP1, KCNAB2, HMGA1, ATP5F1C, RPL23A, SYNCRIP, TERF2IP, NONO, INTS1, RRS1, ZZZ3, RPL24, PAFAH1B1, AKAP8, RCC2, GRPEL1, PDHX, KAT6A, ATN1, TMA7, NAB2, PKM, SLC7A6OS, JMJD1C, ETS2, PSMD2, HSPA9, FASN, YLPM1, COIL, UBE2L3, SRP9, KMT2B, RPS26, PRDX5, XPO1, KMT2C, MYBBP1A, AKR1A1, PPA1, CREBBP, C12orf57, KAT8, PSMB7, H2BC17, EIF3D, PBX2, HNRNPA3, CHD8, MRGBP, EXOC3, SUPT6H, PLIN3, CLTC, NACA, CLASRP, METTL3, ACAT1, SNRPA1, AFF1, ZCCHC9, GPATCH11, BRD1, GLUD1, MPHOSPH6, ZNF592, SUCLA2, ST13, ARPC1B, PSMC3, ATXN10, TXNDC17, ABHD10, EEF1B2, TCF12, HMGB1, MAPRE1, VDAC1, ATXN7, PAXX, CIC, CS, DARS1, ESF1, YWHAQ, ACTL6A, H1-5, GTF2E1, EIF4G3, MRPL1, CWC22, SGF29, ZBTB7A, PPIF, WBP11, EHHADH, FAH, EWSR1, PMPCA, BCKDK, ZMIZ1, NT5DC1, NDUFAB1, ATP5PD, SDHA, ACOT11, MLLT1, CAPZA1, SF3B5, ZNF326, GSTK1, CBLL1, MRPL27, WDR5, MEF2D, ATP5PO, BOD1L1, TBCE, CYRIB, PLEK, NAA15, RNF114, ZRANB2, H2AC14, NSUN2, COTL1, LIMD2, RPS17, GSN, ACTC1, RBIS, EIF2S3, ASXL1, JADE2, LDHB, ENSA, NASP, BAZ2A, SNRNP70, SELENOH, DAXX, NPM1, UBE2G2, NCOA3, PRDM10, TPP2, PPP4R2, RO60, DUSP3, ACSS2, PSMC4, CCAR2, KAT14, CALR, TET2, ASXL2, UBA2, SP1, PAXIP1, VPS29, GPALPP1, PFKP, MED1, SATB1, CISD1, SERBP1, PIP4K2A, NSFL1C, PRMT2IP, SCAF11, RNPEP, NHERF1, DBT, GSPT1, PBK, YY1, ABCE1, CAT, SUGP1, SAFB2, UBE2F, MDN1, H2AZ2, SPAG7, NCOR1, RUVBL2, FOXJ3, RUNX3, PPM1G, CCT8, SMARCA5, SLTM, S100A6, PYCARD, ZMYM3, H1-3, FOS, ILF3, HMGCS1, PAK2, ELOA, SMARCC2, SPTY2D1, H1-10, AACS, HSP90B1, PRRC2A, ALDOA, QSER1, STIP1, SRRT, RPL10, ACOX1, SEPHS1, ZNF281, PARK7, RANBP1, PURB, ZC3H14, PPP5C, NUP85, HIVEP3, HSPE1-MOB4, ECH1, ABCC5, PNP, ZC3H4, GSR, PPP1R10, NADK2, PCNP, CCT6A, S100A11, MBD5, DIDO1, ZNF638, CFDP1, SLC25A5, CTDSPL2, UBA3, RARS1, HADH, HNRNPA0, MYC, MACROH2A1, ACTG1, SLC25A6, GTSF1, H2AC6, ANP32E, H3-3B, CIZ1, DHX9, GPATCH8, ZC3H13, SETX, BAG4, TPM4, PFDN6, ZNF622
